Paper: PMC8497102
Gene lists read by software from the paper's tables and supplementary files (Rummagene). Names were converted to human gene symbols, whatever the organism studied; row order is not kept.

Column: BMRI2021-3291762.nxml--Manifest_variables
Caption: **Table 4**  Clinical and genomic characteristics of study population according to subsequent SubRT, ROBO1, and KAT2B somatic mutation statusAGE (mean ± SD)SEX (male)ROBO1KAT2BAPBA1GNA13MYD88SETD1BIniRTIniSTSubRTSubSTOS
Genes (8): APBA1, GNA13, KAT2B, MID1, MYD88, RENBP, ROBO1, SETD1B

Column: BMRI2021-3291762.nxml--Characteristic
Genes (7): APBA1, GNA13, KAT2B, MID1, MYD88, ROBO1, SETD1B
